Source: Rummagene, which extracts columns of genes from supplementary tables. Genes are given as human symbols even where the study used another organism, and not in the table's order.

Genes (13): APP, GATA2, FOXL1, GAD1, DLG4, GFAP, GRIN2B, BDNF, FOXC1, GAD2, CREB1, ALB, GRIN2A
Column: 12877_2024_5289_MOESM5_ESM.xlsx-Docking_score_heatmap-Unnamed_1

Paper: PMC11363673
